Gene lists read by software from the paper's tables and supplementary files (Rummagene). Names were converted to human gene symbols, whatever the organism studied; row order is not kept.

Genes (5): C2, C3, C4A, C5, C6
Column: materials-16-01265.nxml--Designation
Caption: average chemical compositions of the coatings obtained in the EDS analysis are presented in **Table 5**  Average chemical composition of the coatings, designations in accordance with Table 3M1M2C1C2C3C4C5C6

Paper: PMC9919947
